Gene lists read by software from the paper's tables and supplementary files (Rummagene). Names were converted to human gene symbols, whatever the organism studied; row order is not kept.

Genes (2258): A2M A4GALT AAK1 ABCA1 ABCA10 ABCA5 ABCB7 ABCB9 ABCC1 ABCC4 ABCC6 ABCC9 ABCD3 ABCD4 ABCE1 ABCG1 ABCG2 ABI1 ABI3BP ABITRAM ABL2 ABLIM1 ABLIM3 ABO ABR ACACA ACACB ACADSB ACER2 ACKR3 ACOT11 ACOX3 ACP6 ACTB ACTG1 ACTN4 ACTR3 ACTR3B ACVR1B ACYP2 ADAM17 ADAM9 ADAMTS1 ADAMTS4 ADAMTS6 ADAMTS9 ADAT2 ADCY4 ADD1 ADD2 ADGRB3 ADGRG6 ADGRL1 ADIPOR2 ADK ADNP2 ADRA2C ADSS1 AEBP2 AFAP1 AFAP1L2 AFDN AFF1 AFF4 AFG2A AFTPH AGFG1 AGO3 AGPAT5 AGTPBP1 AHCTF1 AHCYL2 AHSA1 AIF1L AIG1 AK3 AK4 AKAP13 AKAP8 AKAP9 AKT3 ALAS1 ALDH18A1 ALDH2 ALDH6A1 ALG13 ALPK1 ALPL ALS2 AMBRA1 AMD1 AMOTL1 ANGPTL4 ANKIB1 ANKRD10 ANKRD11 ANKRD12 ANKRD13C ANKRD17 ANKRD18B ANKRD26 ANKRD28 ANKRD33B ANKRD36 ANKRD36B ANKRD36C ANKRD37 ANO2 ANO5 ANO6 AOPEP AP1G1 AP1G2 AP2A2 AP3B1 AP3M2 APAF1 APBB2 APPBP2 ARB2A ARC ARFGAP3 ARFGEF1 ARFGEF3 ARFIP1 ARGLU1 ARHGAP17 ARHGAP20 ARHGAP26 ARHGAP28 ARHGAP31 ARHGAP35 ARHGAP4 ARHGEF12 ARHGEF17 ARHGEF2 ARHGEF26 ARHGEF28 ARHGEF37 ARHGEF5 ARHGEF7 ARHGEF9 ARID1B ARID4A ARID4B ARID5A ARID5B ARIH1 ARL15 ARL5A ARL5B ARMC8 ARMCX3 ARMH3 ARNT ARNT2 ARPC2 ARRB1 ARRDC3 ARSJ ART4 ASAP1 ASAP2 ASB9 ASCC1 ASH1L ASPHD1 ASRGL1 ASS1 ASTL ASTN1 ASXL1 ASXL2 ATAD2B ATF2 ATF3 ATF6 ATF7IP2 ATG10 ATG14 ATG2B ATG4C ATG7 ATL2 ATOH8 ATOSA ATP10D ATP11A ATP13A3 ATP1A1 ATP1B3 ATP2A3 ATP6V0A1 ATP6V1C1 ATP7B ATP8A1 ATP8B1 ATP9A ATP9B ATRX ATXN10 ATXN2 ATXN7L1 AUH AZIN1 B3GNT2 B4GALT1 B4GALT5 BABAM2 BACE2 BACH2 BAG3 BAHCC1 BAIAP2L1 BANP BARD1 BAZ2B BBX BCAS2 BCKDHB BCL6 BCL7A BCL9 BCO2 BCR BHLHE40 BICD1 BIN3 BIRC2 BIRC3 BIRC6 BLTP1 BMAL2 BMERB1 BMPER BMX BNIP3L BORCS5 BPTF BRD4 BRWD1 BRWD3 BTAF1 BTBD1 BTBD7 BTG2 BTG3 BZW2 C13orf42 C14orf132 C1QTNF1 C1R C1RL C1S C1orf21 C2CD2 C2CD3 C2CD4C CA3 CA5B CA8 CACYBP CADM1 CALCB CALCRL CALN1 CAMK1D CAMK2D CAMKK1 CAMSAP2 CAMTA1 CAP2 CAPRIN2 CAPS2 CAPZA2 CARD10 CARMIL1 CARNMT1 CASD1 CASK CASP10 CBFA2T2 CBR4 CC2D1A CC2D2B CCAR1 CCDC121 CCDC149 CCDC171 CCDC194 CCDC3 CCDC47 CCDC50 CCDC6 CCDC68 CCDC7 CCDC85A CCDC85C CCDC9 CCDC91 CCM2L CCN1 CCNB1IP1 CCND3 CCNH CCNK CCNL1 CCNY CCNYL1 CCSER1 CCSER2 CCT4 CD2AP CD46 CD47 CD48 CD55 CD58 CD9 CD93 CDC14B CDC27 CDC42BPA CDC42EP3 CDC42EP5 CDC45 CDC73 CDH10 CDIN1 CDIP1 CDK17 CDK18 CDK19 CDK5RAP2 CDKAL1 CDKN1A CDR2 CEBPG CECR2 CENPC CEP112 CEP131 CEP295 CEP68 CEP70 CEP85L CFAP36 CFAP91 CFH CGNL1 CHD1 CHD1L CHD2 CHD3 CHD6 CHD7 CHIC1 CHIC2 CHL1 CHMP4B CHN1 CHORDC1 CHPT1 CHRNA5 CHST10 CHSY1 CKS2 CLASP1 CLASP2 CLDN10 CLDN14 CLEC16A CLEC2D CLEC4F CLIC2 CLIC4 CLINT1 CLK1 CLSTN3 CMIP CMSS1 CMTM8 CNDP2 CNKSR3 CNN2 CNOT1 CNOT10 CNOT12 CNOT4 CNOT6L CNOT8 CNST CNTLN CNTN3 CNTNAP3 CNTNAP3B COG5 COL21A1 COL23A1 COL4A4 COL8A1 COLEC10 COMMD1 COP1 COPA CORIN CORO1C CP CPAMD8 CPEB3 CPLANE1 CPNE4 CPNE5 CPNE8 CPSF6 CREBBP CREM CRIM1 CRTC1 CRTC3 CRY1 CRYBG3 CSF3 CSGALNACT1 CSMD1 CSNK1A1 CSNK1G3 CSRNP1 CSRP2 CSTPP1 CTDP1 CTDSPL CTNNA1 CTNNAL1 CTNNBIP1 CTNNBL1 CTPS2 CTTNBP2NL CUBN CUL3 CUL9 CUX1 CWC27 CWF19L2 CXADR CXCL1 CXCL12 CXCL2 CXCL3 CYB561 CYB5R3 CYBRD1 CYCS CYLD CYP1A1 CYP1B1 CYP26B1 CYSTM1 CYTH1 CYTH3 CYYR1 DAB1 DAB2IP DACH1 DAP DAPK1 DAPK3 DARS1 DCAF6 DCP1A DCUN1D4 DDHD1 DDIT4 DDR2 DDX10 DDX3X DDX60L DECR1 DEDD2 DENND11 DENND1A DENND1B DENND3 DENND4C DENND5A DENND5B DEPP1 DEPTOR DESI2 DGKE DGLUCY DHH DHRS7B DHRSX DHX15 DHX32 DHX40 DIAPH2 DICER1 DIP2B DIP2C DIPK1A DIPK1B DISC1 DIXDC1 DKK2 DLG1 DLG2 DLG5 DLL4 DMD DMXL1 DNAAF11 DNAJA1 DNAJA4 DNAJB1 DNAJB6 DNAJC17 DNAJC3 DNAJC6 DNASE1 DNMT3A DNPEP DNTTIP2 DOC2B DOCK1 DOCK4 DOCK9 DOP1A DPP8 DPY19L1 DPY19L4 DPYS DROSHA DSCAML1 DST DSTN DSTYK DTX3 DUSP1 DUSP16 DUSP18 DUSP2 DUSP5 DUSP8 DYM DYNLT2 DYRK1A DYRK3 DZIP1 E2F3 E2F5 EAPP EARS2 ECE1 ECHDC2 ECI2 ECPAS EDEM3 EEA1 EEF2K EEFSEC EFCAB3 EFHC1 EFNA1 EFNB2 EGLN3 EGR1 EGR3 EHBP1 EHBP1L1 EHMT1 EIF1AX EIF2AK3 EIF2AK4 EIF3E EIF4A2 EIF4A3 EIF4E3 EIF4G2 EIF4G3 EIPR1 ELF1 ELF2 ELFN1 ELMO1 ELN ELOVL5 ELOVL7 ELP4 EML2 EML4 EMP1 EMSY ENAH ENPP2 ENPP3 ENTPD1 ENTPD2 EPAS1 EPB41 EPB41L4A EPB41L4B EPB41L5 EPHA4 EPHA7 EPHX2 EPOR EPS8 ERBB4 ERBIN ERC1 ERCC6L2 ERI2 ERI3 ERO1A ERRFI1 ESR1 ESYT2 ETNK1 ETS2 ETV6 EVA1C EVI5 EVL EXOC2 EXOC6 EXOC6B EXT1 EXT2 EYA4 F2R F8 FAAH2 FAM107A FAM110B FAM114A2 FAM120B FAM124A FAM124B FAM135A FAM13A FAM13B FAM151B FAM168A FAM171A1 FAM174B FAM193A FAM20C FAM219A FAM241A FAM76B FAM81A FAM90A1 FAM91A1 FANCL FANK1 FAR1 FARP2 FARS2 FAT4 FBLIM1 FBLN2 FBLN5 FBN1 FBXL14 FBXL17 FBXL20 FBXL7 FBXO11 FBXO16 FBXO31 FBXO33 FBXO34 FBXW11 FBXW4 FBXW8 FCHO2 FCHSD2 FEM1C FER FERMT2 FES FEZ2 FGD4 FGD5 FGF18 FGF2 FGFR1 FGFR3 FGGY FIGNL2 FILIP1L FKBP4 FLNB FLT1 FMN2 FMO2 FN1 FNBP1 FNDC3B FNIP2 FOS FOSB FOSL1 FOSL2 FOXJ3 FOXK1 FOXK2 FOXN2 FOXN3 FOXO1 FOXP1 FPGS FRAS1 FRMD4B FRY FRYL FSTL1 FUBP1 FURIN FUT8 FXR1 FYN FYRD1 FZD6 G3BP1 G3BP2 GAB2 GABARAPL1 GABBR1 GABRP GABRR2 GADD45G GALM GALNT10 GALNT2 GAN GANC GAREM1 GARNL3 GARRE1 GATA3 GATA6 GATAD2B GCA GCC2 GCH1 GCNT1 GCNT2 GDAP1 GDF7 GDPD5 GEMIN5 GFOD1 GIGYF2 GIMAP8 GIPC2 GIT2 GJA4 GJA5 GKAP1 GLA GLG1 GLIS3 GMDS GMNN GMPR GNA11 GNA14 GNAL GNAQ GNAS GNB1 GNB4 GNL3 GOLGA4 GOLGA8A GOLGA8B GOLM1 GOLPH3 GON4L GPBP1 GPBP1L1 GPD1L GPD2 GPER1 GPHN GPI GPM6B GPR107 GPR137C GPR173 GPR176 GPRC5A GRAMD1A GRAMD1C GRB10 GRB14 GRIN2B GRIP2 GRK4 GRK5 GSAP GSE1 GSN GTF2I GTPBP1 GUCY1A1 GUCY1B1 GYS1 H2AC6 H2BC18 H2BC21 H2BC5 HACD3 HACE1 HACL1 HAT1 HBEGF HBP1 HBS1L HDAC4 HDAC8 HDGFL3 HEATR1 HEATR5B HECA HECTD2 HEG1 HELB HELZ HERC1 HERC2 HERPUD1 HES1 HES4 HES5 HEY1 HEY2 HFM1 HHAT HIBCH HIF1A HIF3A HIGD1C HILPDA HIP1 HIP1R HIPK3 HIVEP1 HK1 HK2 HMCN1 HMCN2 HMGCS1 HMOX2 HNRNPA2B1 HNRNPC HNRNPH1 HNRNPK HNRNPL HNRNPM HNRNPU HOMER1 HOOK2 HOXA3 HPCAL1 HPRT1 HPS5 HRH1 HS6ST1 HSD17B12 HSD17B4 HSP90AA1 HSP90AB1 HSPA1A HSPA1B HSPA4 HSPA4L HSPA5 HSPA6 HSPA8 HSPA9 HSPB1 HSPD1 HSPE1-MOB4 HSPG2 HSPH1 HUWE1 IBTK ICA1L ICAM1 ID1 ID2 IDI1 IDO1 IDO2 IER2 IER3 IER5L IFFO2 IFI44 IFI44L IFIH1 IFRD1 IFT172 IFT43 IFT74 IGF1R IGF2BP2 IGFBP3 IGFBP4 IKBKB IL12A IL15RA IL17RA IL20RB IL27RA IL33 IL3RA IL6 ILF3 IMMP2L IMPG2 INHBB INO80 INPP5D INPP5F INSIG1 INSIG2 INSR INTS10 INTS12 INTS3 INTS6 INTS9 INTU IPMK IPO9 IPPK IQCB1 IQCJ-SCHIP1 IQCN IQGAP1 IRAK2 IRAK3 IRF2 IRS1 ITCH ITFG1 ITGA5 ITGA9 ITGAV ITGB4 ITGB5 ITPKC ITPR1 ITPR2 ITPRID2 ITPRIP ITSN2 JADE3 JAG2 JAM2 JARID2 JMJD1C JMY JOSD1 JUN JUNB JUND KANK1 KANSL1 KANSL3 KANTR KAT2B KAT6A KAT6B KATNAL2 KATNBL1 KBTBD2 KCNC1 KCND3 KCNE3 KCNJ12 KCNJ2 KCNMB4 KCNN3 KCNT2 KCTD1 KCTD10 KCTD12 KCTD13 KCTD15 KCTD16 KCTD6 KDM2A KDM2B KDM3A KDM4B KDM4C KDM5B KDM6A KHDC4 KHDRBS1 KIAA0586 KIAA1549L KIAA1958 KIF13B KIF16B KIZ KLF12 KLF15 KLF2 KLF4 KLF8 KLHL13 KLHL2 KLHL3 KLRD1 KMT2C KMT2E KPNB1 KSR1 L3MBTL4 LAMB1 LAMB4 LARP4 LARS1 LDAH LDB2 LDLR LDLRAD2 LDLRAD4 LEMD3 LEPR LEPROTL1 LGALS9 LIFR LIMA1 LIMCH1 LIMK2 LIMS2 LIPG LITAF LMCD1 LMF1 LMTK1 LMTK2 LNX2 LPCAT2 LPCAT4 LPIN3 LPP LRBA LRCH1 LRCH3 LRFN5 LRIG3 LRMDA LRP2BP LRRC32 LRRC3B LRRC4C LRRFIP2 LRRK1 LRRK2 LRRN2 LSM14A LSR LTA4H LTBP1 LTBP4 LUC7L3 LYPD6 LYRM1 LYST MAFF MAGI1 MAGI2 MAGI3 MAGIX MAJIN MALL MALT1 MAML1 MAML3 MAMLD1 MAN1A1 MAN1A2 MAP2K4 MAP3K13 MAP3K14 MAP3K19 MAP3K2 MAP3K20 MAP3K3 MAP3K5 MAP3K7CL MAP4 MAP4K3 MAP4K4 MAPK11 MAPK14 MAPK8 MAPKAPK2 MAPRE1 MARCHF6 MARCHF7 MARK1 MARK3 MAST4 MAT2A MATN2 MB21D2 MBD5 MBNL1 MBOAT7 MBTD1 MCC MCCC1 MCPH1 MCTP1 MCU MCUB MDM2 MDM4 MDN1 ME3 MECOM MECP2 MECR MED13 MED13L MED14 MEGF6 MEIS2 MERTK MET METTL15 METTL21A MFAP3 MFHAS1 MGP MIA2 MIB1 MID1 MIMS1 MINDY1 MKNK2 MLKL MLLT1 MLLT10 MLLT3 MMP16 MMP28 MMRN2 MNAT1 MOB2 MOB3B MOBP MOCOS MON2 MORF4L1 MORF4L2 MOSMO MPPED2 MPZL1 MPZL2 MPZL3 MRC2 MRPL14 MRPL33 MRPL39 MRPS25 MRPS31 MRS2 MRTFA MRTFB MSH3 MSI2 MSL3 MSMO1 MSN MSRA MSRB3 MSX1 MTA3 MTARC2 MTCH1 MTHFD1L MTHFD2L MTHFR MTM1 MTMR1 MTR MTRF1L MTURN MTUS1 MTUS2 MTX2 MX2 MXD1 MXI1 MYC MYCBP2 MYEF2 MYH9 MYLK3 MYO1E MYO5C MYO9A MYO9B MYOF MYOM3 MYOZ3 MYRIP N4BP2L1 NAA15 NAA25 NAA50 NAALADL2 NACC2 NALCN NALF1 NAMPT NAP1L5 NARS2 NASP NAV2 NBAS NBEA NBEAL2 NBPF11 NCK1 NCK2 NCKAP1 NCOA1 NCOA2 NCOA3 NCOA7 NCOR1 NDC1 NDFIP1 NDFIP2 NDRG1 NDRG4 NDUFA10 NDUFAF7 NECTIN2 NEDD9 NEIL1 NEK1 NEK7 NF1 NFAT5 NFE2L2 NFIA NFIB NFIL3 NFKB1 NFKB2 NFKBIA NFKBIZ NFYB NGLY1 NHS NHSL1 NINJ2 NIPBL NKAIN2 NKRF NKTR NLGN1 NLRP1 NME7 NMNAT3 NMUR2 NOCT NOD1 NOL10 NOLC1 NOMO1 NOMO2 NOMO3 NOP58 NOS1 NOS1AP NOS3 NOTCH4 NOVA1 NPAT NPEPPS NPHP4 NPIPA8 NPIPB13 NPIPB15 NPIPB4 NPIPB5 NPNT NPR3 NPTN NPTXR NR2C2 NR4A1 NR4A2 NR4A3 NRARP NSD1 NSD3 NSMAF NSUN6 NTN1 NTNG1 NUAK1 NUBPL NUDT4 NUDT9 NUP153 NUP160 NUP214 NUP35 NUP58 NUP93 NUP98 NWD1 NXN OAT OAZ2 OBI1 OCIAD1 OCLN ODF2L ODR4 OGT OLA1 OPA1 OPCML OR2A42 ORC4 OSBPL9 OSER1 OTUD7B OVCH1 OXNAD1 OXSM OXSR1 P4HA1 PABIR3 PABPC1 PACRGL PACS2 PAFAH1B1 PAK3 PALLD PALM PALMD PAM PAN3 PAPSS2 PAQR5 PARG PARP4 PARVA PARVB PATJ PBX1 PCCA PCDH11Y PCDH19 PCF11 PCGF5 PCM1 PCMTD1 PCNX1 PCSK5 PCTP PDCD4 PDCD6IP PDE10A PDE3A PDE3B PDE4D PDE9A PDK1 PDK3 PDLIM1 PDLIM3 PDLIM5 PDS5A PDS5B PDSS1 PDXDC1 PDZD2 PDZRN4 PEAK1 PEAK3 PELI1 PELI2 PER1 PER2 PEX3 PFKP PGAP1 PGCKA1 PGK1 PGM2 PGRMC2 PHACTR2 PHF10 PHF14 PHF20 PHIP PHKA1 PHTF2 PIAS1 PIAS2 PICALM PIGN PIK3C2A PIK3C2B PIK3C3 PIK3CB PIK3R3 PIP4K2A PIP5K1A PIP5K1C PIR PITPNA PITPNB PITPNC1 PITPNM3 PITRM1 PKD2 PKIG PKN2 PKN3 PKNOX1 PLA1A PLA2G4A PLA2G5 PLCB1 PLCB4 PLCG1 PLCG2 PLCXD3 PLD1 PLEKHA2 PLEKHA6 PLEKHA7 PLEKHA8 PLEKHF2 PLEKHG2 PLEKHM2 PLK2 PLLP PLOD2 PLPP1 PLPP4 PLS1 PLS3 PLSCR1 PLSCR4 PLXDC2 PMEPA1 PNISR PNRC1 PODN POGLUT1 POLA1 POLB POLE4 POLG2 POLK POLR1B POM121 POMP POT1 POU2F1 POU5F1 PPA1 PPA2 PPARD PPARG PPHLN1 PPM1D PPME1 PPP1CB PPP1R10 PPP1R12A PPP1R13B PPP1R15A PPP1R15B PPP1R16B PPP1R3C PPP1R9A PPP2CB PPP2R2A PPP2R3A PPP4R1 PPP4R2 PPP4R3B PPP4R4 PPP6R3 PRDM16 PRDM5 PRELID2 PREX2 PRIM2 PRKACB PRKCI PRKD1 PRKD2 PRKD3 PRKDC PRKN PRKX PRMT2 PROCR PROS1 PROSER2 PRRC2C PRRT1 PRSS23 PRUNE2 PRXL2C PSEN1 PSIP1 PSMC6 PSORS1C1 PSPC1 PTBP2 PTEN PTGER3 PTGES3 PTGIS PTGS2 PTHLH PTK2 PTMA PTP4A1 PTP4A2 PTPN12 PTPN13 PTPN14 PTPN2 PTPRB PTPRE PTPRG PTPRJ PTPRM PTPRN2 PTPRR PUM1 PUM2 PURG PUS7 PYGL PYY R3HDM1 RAB10 RAB11FIP3 RAB12 RAB21 RAB30 RAB3GAP1 RAB3GAP2 RAB3IP RAB5A RAB7A RABGAP1 RAC1 RAD18 RAD21 RAD23B RAD51B RADIL RAF1 RALB RALGAPA1 RALGAPA2 RANBP10 RANBP17 RANBP9 RAP1A RAP1B RAP2A RAPGEF1 RAPGEF2 RAPGEF3 RAPGEF5 RASA1 RASA2 RASGRF2 RASSF1 RASSF4 RAVER2 RB1CC1 RBBP8 RBFOX2 RBKS RBM26 RBM38 RBM39 RBM6 RBMS3 RBPJ RCAN1 RCOR1 RDH13 REEP3 REL RELB RELCH RELL1 REPS1 RERE RFC3 RFK RFTN1 RFX3 RGL1 RGL3 RGS11 RGS2 RGS3 RHBDD1 RHOJ RICTOR RIGI RIMKLB RIMS1 RIT1 RLF RMDN2 RMI1 RND1 RND3 RNF121 RNF122 RNF125 RNF138 RNF144A RNF144B RNF145 RNF157 RNF180 RNF215 RNF216 RNF217 RNF4 ROCK1 ROR1 RORA RPF2 RPGR RPH3AL RPL36A-HNRNPH2 RPRD2 RPS6KA2 RPS6KA3 RPS6KA5 RPTOR RSBN1L RSRC1 RSRC2 RUFY3 RUNX1T1 RUVBL2 RXFP1 RXRA RXRG RYK SAMD12 SAMD5 SAMD8 SAMTOR SAP30 SARAF SAT1 SCAF8 SCAI SCAMP1 SCAPER SCD SCD5 SCFD1 SCFD2 SCMH1 SCML1 SCRG1 SCRN3 SCYL2 SDCBP SDE2 SEC14L2 SEC23A SEC23B SEC24A SEC24B SEC24D SEH1L SELENOW SELP SEMA3G SEMA4B SEMA6B SEMA6D SENP6 SENP7 SEPTIN11 SEPTIN6 SEPTIN9 SERGEF SERINC5 SERPINE2 SERPINH1 SESN1 SESN3 SESTD1 SETBP1 SETD2 SETD5 SFPQ SFT2D2 SGCE SGMS1 SGSM1 SH2B2 SH2D4A SH3BP4 SH3GL1 SH3PXD2B SH3RF1 SH3RF2 SHE SHF SHPRH SHQ1 SHROOM1 SIDT1 SIK1 SIK3 SIL1 SIN3A SINHCAF SIPA1L1 SIPA1L2 SIPA1L3 SIRAL2 SIRT5 SKAP2 SKI SKIC8 SKIL SLC10A6 SLC11A2 SLC12A6 SLC12A7 SLC15A1 SLC16A14 SLC17A3 SLC18B1 SLC19A3 SLC20A1 SLC25A18 SLC25A26 SLC25A27 SLC25A29 SLC25A33 SLC26A7 SLC2A1 SLC2A3 SLC30A7 SLC35F2 SLC35G2 SLC36A4 SLC37A1 SLC38A2 SLC38A9 SLC39A14 SLC41A2 SLC45A4 SLC46A3 SLC4A4 SLC4A7 SLC5A4 SLC5A9 SLC6A3 SLC6A8 SLC7A2 SLC8A1 SLC8A3 SLC9A9 SLC9B2 SLC9C2 SLFN11 SLFN12L SLU7 SLX4IP SMAD3 SMAD6 SMAD7 SMAD9 SMAP1 SMARCA1 SMARCA2 SMARCA4 SMARCAD1 SMARCC1 SMC5 SMC6 SMCHD1 SMCO2 SMG1 SMG6 SMIM9 SMS SMURF1 SMYD3 SNAI1 SNAP23 SNAPC1 SNCAIP SND1 SNTG2 SNX13 SNX18 SNX25 SNX32 SNX6 SNX7 SNX9 SOAT1 SOBP SOCS2 SOCS5 SORBS2 SORT1 SOS1 SOX13 SOX17 SOX5 SPAG9 SPATS2 SPECC1 SPEG SPEN SPIDR SPPL3 SPRED3 SPTLC3 SQSTM1 SRF SRGN SRL SRPK1 SRPK2 SRPX SRPX2 SRSF10 SRSF3 SRSF4 SRSF7 SSBP2 SSH1 SSH2 SSTR1 SSUH2 ST13 ST3GAL4 ST6GAL1 ST6GALNAC3 ST7 ST8SIA6 STAG1 STAG2 STARD3NL STAT3 STAU2 STC1 STEAP1B STIM1 STIP1 STK10 STK24 STK3 STK31 STK38 STK38L STOM STON1-GTF2A1L STPG2 STRAP STRN3 STX12 STX6 STX8 STYK1 SUB1 SUCO SULF1 SULF2 SULT1B1 SUN1 SUPT3H SUPT6H SUZ12 SV2C SWAP70 SYAP1 SYNJ2 SYNPO SYTL4 TACC1 TACR1 TAF1 TAF13 TAF15 TAF4B TAFA2 TAFA5 TAMALIN TANC2 TAOK1 TAPT1 TARBP1 TASOR2 TASP1 TAX1BP1 TBC1D1 TBC1D15 TBC1D25 TBC1D30 TBC1D32 TBC1D8B TBC1D9 TBCK TBL1X TBL1XR1 TBX19 TC2N TCEAL9 TCERG1 TCF12 TCF20 TCF4 TCF7L1 TCF7L2 TCP1 TDP1 TDRD10 TEAD1 TEAD2 TECR TEK TENT2 TENT5B TERF2IP TES TEX14 TFDP2 TFG TFPI TGFB1 TGM2 THOC2 THSD7A THSD7B THSD8 TIAM2 TIMM23B TIPARP TJP1 TLE3 TLK1 TLK2 TLL1 TLN2 TM6SF1 TM9SF4 TMC1 TMC7 TMCO4 TMEM100 TMEM131 TMEM131L TMEM132A TMEM164 TMEM165 TMEM178B TMEM181 TMEM182 TMEM184B TMEM232 TMEM245 TMEM255B TMEM260 TMEM273 TMEM45A TMEM87B TMOD1 TMPO TMT1A TMTC1 TMTC4 TNFAIP3 TNFAIP8 TNFRSF10A TNFRSF10B TNFRSF10D TNFRSF19 TNFRSF1B TNFRSF8 TNKS TNKS2 TNRC18 TNRC6B TNRC6C TNS1 TNS2 TOB1 TOM1L1 TOP1 TOP2B TOX2 TPD52 TPM4 TPR TPTEP2-CSNK1E TRA2A TRA2B TRABD2A TRAF6 TRAM2 TRAP1 TRAPPC12 TRAPPC9 TRERF1 TRIM2 TRIM25 TRIM44 TRIM66 TRIO TRIP12 TRIQK TRMT44 TRMT9B TRPC1 TRPC4AP TRPM6 TRRAP TSC22D1 TSC22D2 TSC22D3 TSEN2 TSHZ3 TSPAN13 TSPAN2 TSPAN9 TSPYL2 TTBK2 TTC13 TTC17 TTC23 TTC27 TTC28 TTLL10 TTLL5 TULP2 TULP4 TUSC3 TUT4 TXLNG TXNRD3 TYW1 TYW1B UAP1 UBA2 UBA5 UBA6 UBAC2 UBAP1 UBAP2 UBAP2L UBB UBC UBE2B UBE2D3 UBE2E1 UBE2E3 UBE2G1 UBE2G2 UBE2H UBE2J1 UBE2K UBE2R2 UBE3C UBE4B UBR1 UBR3 UBR4 UBR5 UBTD2 UCK2 UFSP2 UGCG UGGT2 UHRF2 ULK4 UNC45A UNK UPB1 UPP1 URB1 USP12 USP15 USP22 USP24 USP25 USP3 USP34 USP37 USP47 USP48 USP54 USP6NL USP9X USP9Y USPL1 UTRN UTY UVRAG VANGL1 VANGL2 VAPA VASH1 VCAM1 VCL VEGFA VEGFC VGLL4 VIP VMP1 VPS13A VPS13B VPS13D VPS37B VPS41 VTI1A VWA8 VWC2 WAC WBP1L WDFY3 WDR3 WDR35 WDR36 WDR37 WDR43 WDR44 WDR45B WDR48 WDR59 WDR7 WDR70 WEE1 WIPF3 WLS WNK1 WNK3 WNT2B WNT5B WRN WSB1 WSCD1 WWC2 WWOX WWTR1 XBP1 XG XPO1 XPO7 XPR1 XRN1 XRN2 YAP1 YBX3 YLPM1 YTHDC1 ZBTB10 ZBTB16 ZBTB20 ZBTB38 ZBTB46 ZBTB5 ZC3H12A ZC3H15 ZC3H3 ZC3H6 ZC4H2 ZCCHC2 ZCCHC7 ZDHHC11 ZDHHC11B ZDHHC13 ZDHHC2 ZDHHC21 ZDHHC23 ZDHHC9 ZFAND2A ZFAND3 ZFAND5 ZFAND6 ZFAT ZFC3H1 ZFP30 ZFP36 ZFPM1 ZFYVE9 ZHX2 ZHX3 ZMAT1 ZMIZ2 ZMYM2 ZMYM4 ZNF117 ZNF277 ZNF292 ZNF326 ZNF33A ZNF385D ZNF407 ZNF423 ZNF44 ZNF516 ZNF532 ZNF609 ZNF638 ZNF644 ZNF652 ZNF654 ZNF678 ZNF682 ZNF704 ZNF711 ZNF717 ZNF727 ZNF780B ZNF83 ZNF93 ZNG1E ZNHIT6 ZNRF1 ZNRF3 ZSWIM5 ZXDC
Column: media-21.xlsx-up_5-feature

Genes (1204): ABCA2 ABCB1 ABCD3 ABHD17A ABHD17B ABHD2 ABI1 ABI3 ABR ABTB1 ABTB2 ACADVL ACAP2 ACBD5 ACSS1 ACTN4 ADAM10 ADAM28 ADAM8 ADAMTS10 ADAMTS14 ADAP1 ADCY7 ADCY9 ADD1 ADD3 ADGRE5 ADGRG1 ADGRG3 ADGRG5 ADHFE1 ADIPOR2 ADRB2 AGAP1 AGK AGO4 AGPAT4 AGTPBP1 AHDC1 AJM1 AK9 AKAP13 AKAP5 AKAP7 AKNA AKR1C3 AKT3 ALKBH3 ANKRD44 ANTKMT ANXA4 AOAH AOPEP AP3B1 APBA2 APC APMAP APOBEC3G APOL6 ARAP1 ARAP2 ARB2A AREG AREL1 ARFGAP3 ARFIP1 ARHGAP1 ARHGAP10 ARHGAP26 ARHGAP30 ARHGAP42 ARHGAP9 ARHGEF1 ARHGEF28 ARHGEF3 ARHGEF9 ARID1A ARID1B ARID4B ARIH2 ARK2C ARL15 ARL4C ARPC2 ARPC5L ARRB1 ARSG ARVCF ASCC1 ASCL2 ASPSCR1 ATAD2B ATE1 ATF7IP ATG16L2 ATG4D ATM ATOSB ATP10A ATP11C ATP1B3 ATP8A1 ATP8B1 ATP8B4 ATXN7L1 AUH AUTS2 AXIN1 B3GAT1 B4GALT1 B4GALT4 B4GALT5 B4GALT6 BAALC BANP BAZ2B BBS9 BCAS3 BCL2L1 BCL9L BCR BIN1 BIN2 BIRC6 BMAL1 BMERB1 BNC2 BPGM BPTF BRD10 BRD7 BTN2A1 BTN3A1 BTN3A2 BTN3A3 C11orf21 C11orf65 C12orf75 C13orf46 C19orf84 C1GALT1 C1orf21 CA13 CA3 CACNA2D2 CAPN15 CAPN2 CAPS2 CARD11 CARMIL3 CARNS1 CASP10 CASP4 CAST CBLB CBR4 CBX7 CCDC102A CCDC146 CCDC69 CCDC88C CCL3 CCL4 CCL4L2 CCL5 CCM2 CCND2 CCND3 CCNJL CCNY CCR9 CD160 CD226 CD244 CD247 CD300A CD38 CD47 CD48 CD53 CD7 CDC42SE1 CDH4 CDHR3 CDK11B CDK13 CDK17 CDKAL1 CDKN2C CDKN2D CDYL CELF2 CEMIP2 CEP126 CEP78 CEPT1 CERCAM CERS4 CERS6 CFAP97D2 CFLAR CHAF1B CHD6 CHD9 CHI3L2 CHIC1 CHST11 CHST12 CHST2 CHSY3 CIMAP2 CLASP1 CLASP2 CLEC2B CLEC2D CLIC3 CMC1 CMIP CMKLR1 CNOT4 COLQ COPB2 COPG1 CPLANE1 CPQ CPT1A CRADD CREBBP CRPPA CSK CSNK1D CSNK1G2 CST7 CTBP1 CTBP2 CTDSP1 CTNNA1 CTSC CTSW CUL3 CWC25 CX3CR1 CXCR2 CXXC4 CXXC5 CYB5B CYBA CYFIP2 CYRIA CYRIB CYSLTR2 CYTH1 CYTH4 DAB1 DAPK1 DCAF5 DCPS DDX54 DDX60 DDX60L DECR1 DENND10 DENND1A DENND1C DENND2D DENND3 DENND4C DENND6A DERA DGKD DGKK DGKQ DGKZ DHRS3 DHRS7 DHX32 DIAPH1 DIP2A DLG5 DNAH1 DNAJB14 DNAJC1 DNM2 DOCK10 DOCK11 DOCK5 DOK2 DOP1B DPEP2 DPP9 DPY19L1 DPYD DRAP1 DRAXIN DTHD1 DTNBP1 DUOX1 DUSP2 DYM DYRK1A E2F5 EBP EEIG2 EFHD2 EFNA5 EFR3A EHMT1 EIF2AK2 EIF4G3 ELF2 ELF4 ELOVL6 EML2 ENC1 ENPP4 ENPP5 EOMES EPB41L4A EPDR1 EPG5 EPS15L1 EPSTI1 ERBB2 ERBIN ERGIC1 ESR2 ESYT2 ETFA ETNK1 ETS1 EVA1C EVL EXD3 EXOC4 F2R F2RL2 FADS1 FAF1 FAM117A FAM169A FAM228B FAM3C FANCC FAR1 FASLG FBXL17 FBXW5 FCGR2A FCGR2B FCGR3A FCRL3 FCRL6 FCRLB FDPS FER FERMT3 FES FGD3 FGFBP2 FGR FHIP1B FIG4 FLI1 FLNA FMNL1 FMO5 FNDC3B FOSL2 FOXN3 FOXO3 FRMD3 FRY FSD1 FUS FYN GAB3 GABARAPL1 GAK GALC GALNT10 GALNT2 GALNT3 GAS7 GATAD1 GATAD2A GBP2 GCH1 GCLC GFOD1 GIPR GK5 GLIPR2 GLRX GNAL GNG2 GNLY GNPTAB GOLGA8M GOLGA8N GOLIM4 GOLM1 GPATCH8 GPCPD1 GPD2 GPR153 GPR174 GPR65 GRIK4 GRK5 GSAP GSE1 GSK3B GSR GTF3C1 GXYLT1 GZMA GZMB GZMH GZMM H1-3 HAVCR2 HDAC10 HDAC4 HDAC8 HDAC9 HDDC2 HDGFL3 HDX HEG1 HELZ HELZ2 HERC1 HERC6 HEXIM1 HIPK1 HIPK2 HIRA HIVEP3 HLA-C HLA-F HLCS HMGN3 HOXB2 HOXB3 HSCB HSD11B1 HSH2D HTT ICAM2 ID2 IDI1 IDNK IFFO1 IFI16 IFI44L IFIT2 IFIT3 IFNG IGF1R IGF2R IGFBP7 IKZF2 IKZF3 IL12RB2 IL18RAP IL19 IL2RB ILK ILKAP ILRUN INPP4A INPP5A INPP5B INPP5D IQGAP1 IQGAP2 IQSEC1 IRAG2 IRF1 IRF7 IRF8 ISG20 ITCH ITGA4 ITGAD ITGAL ITGAM ITGAX ITGB2 ITGB7 ITPK1 ITPR2 ITPRIP IVNS1ABP JADE2 JAK1 JAKMIP2 JARID2 JAZF1 KANSL1 KAT2B KAT6B KAZN KCNAB2 KCNQ5 KCTD10 KCTD9 KDM2A KDM2B KDM4C KDM6A KIF13B KIF19 KIFAP3 KIFC3 KIR2DL1 KIR2DL3 KIR2DL4 KIR3DL1 KIR3DL2 KLF12 KLF13 KLF2 KLF3 KLHDC4 KLHL4 KLRB1 KLRC1 KLRC2 KLRC4-KLRK1 KLRD1 KLRF1 KRIT1 KRT72 KRT73 L3MBTL4 LAIR1 LAIR2 LASP1 LAT2 LATS2 LAX1 LCLAT1 LCOR LCORL LCP1 LGR6 LILRB1 LIM2 LIMD1 LIMK1 LINGO2 LIPC LITAF LLGL2 LMBRD1 LMO4 LMTK1 LNPEP LPAR6 LPCAT1 LPGAT1 LPP LRCH3 LRFN2 LRP4 LRRC27 LRRC43 LSS LYN LYST LZTFL1 MACF1 MADD MAGED1 MAN1A1 MAP2K3 MAP3K7 MAP3K8 MAP4K5 MAPK1 MAPK14 MAPKAPK2 MAPRE2 MARCHF3 MAST3 MATK MBD5 MBNL1 MBNL3 MBP MCF2 MCM8 MCTP2 MDGA1 MECP2 MED15 MED27 MEF2D MEGF9 METRNL MEX3C MGAM MIA2 MICU2 MIDN MINDY2 MKRN3 MLC1 MLLT11 MLLT6 MMP23B MMP24 MNAT1 MON2 MORC3 MRE11 MRPS9 MTERF1 MTMR12 MTMR2 MTSS1 MVD MYBL1 MYLIP MYO15B MYO1F MYO1G MYO3B MYO6 MYO9B MYOM2 MYRF NACC2 NBPF3 NCALD NCAM1 NCOA1 NCOA2 NCOR1 NCR1 NCR3 NDUFB9 NDUFV1 NECTIN1 NEDD9 NEIL1 NF1 NFAT5 NFATC2 NFATC2IP NFATC3 NFE2L2 NFIL3 NGLY1 NHERF1 NHSL2 NIPAL2 NKG7 NLRP2 NLRP7 NMUR1 NOL4L NOTCH1 NOTCH2 NPC1 NPRL3 NR2C2 NR6A1 NSMCE4A NSUN3 NT5C NT5C2 NTNG2 NUAK1 NUAK2 NUBPL NUMA1 OAS1 OAS2 OFD1 OPHN1 OSBPL2 OSBPL5 OSTF1 P2RY11 PABIR2 PAFAH2 PAN3 PARN PARP14 PARP15 PARP4 PARP8 PARP9 PATL2 PAXX PBX3 PCCB PCED1A PCMTD1 PCNT PCNX4 PCSK7 PDE4A PDE4D PDGFD PDGFRB PDIA3 PDZD4 PEAK1 PELI2 PEX14 PGPEP1 PHF20 PHF21A PHLDB2 PIAS1 PICALM PIGK PIGX PIK3AP1 PIK3C2A PIK3CG PIK3R1 PIK3R5 PILRB PIM1 PIP4K2A PIP5K1C PITPNC1 PITPNM2 PJA2 PKN1 PLAAT3 PLAC8 PLCB1 PLCB2 PLCG2 PLCL2 PLCXD2 PLD1 PLEK PLEKHA1 PLEKHA2 PLEKHF1 PLEKHG3 PLEKHM1 PLXNA4 PNKP POFUT4 POLR2B PPIL2 PPM1B PPM1L PPP1R12A PPP1R9A PPP2R2B PPP2R5A PPP2R5C PPP2R5E PPP3CA PPP3CC PPP6R1 PPP6R3 PREX1 PRF1 PRIM2 PRKACB PRKAG2 PRKCB PRKCE PRKCH PRKCQ PRKD3 PRKX PRMT2 PRPF38B PRR5 PRR5-ARHGAP8 PRR5L PRSS23 PSD4 PSMB9 PSME4 PSTPIP2 PTCH1 PTGDR PTGER2 PTGER4 PTK2B PTPN12 PTPN18 PTPN2 PTPN4 PTPRA PTPRC PTPRE PTPRJ PUDP PUS10 PXN PYHIN1 QKI QSER1 RAB11FIP3 RAB27B RAB29 RAB2A RAB37 RAB38 RAB7A RAB8B RAB9A RABGAP1L RABL2B RAD23B RAD9A RAI1 RALBP1 RALGDS RAMP1 RAP1B RAP1GAP2 RAP2A RAP2B RAPGEF1 RASA2 RASA3 RASGEF1A RASGRP2 RASSF1 RASSF4 RASSF5 RBFOX3 RBM38 RBM39 RBM4B RC3H1 RCBTB2 REL RERE RETREG3 RFTN1 RGS17 RGS19 RGS3 RGS9 RHBDF2 RHOBTB3 RHOQ RIN3 RIPOR2 RMC1 RMDN2 RMDN3 RNF115 RNF125 RNF126 RNF130 RNF166 RNF167 RNF168 RNF213 RNF220 ROCK1 RORB RPA2 RPE RPS6KA1 RPS6KC1 RPTOR RRAS2 RRBP1 RSBN1L RSRP1 RTP4 RUNX1 RUNX3 RYK S1PR5 SACM1L SAMD3 SAMD9 SAMD9L SAMHD1 SASH3 SATB2 SBF2 SBK1 SCAF11 SCAF8 SCD5 SCLT1 SEC14L1 SEC24C SEPTIN7 SERPINB6 SERPINH1 SESN1 SESTD1 SETBP1 SETD3 SETX SFT2D1 SFXN5 SGCD SGPP1 SGSM1 SH2B3 SH2D1B SH2D2A SH2D3C SH3BGRL SH3BP2 SH3BP5 SH3KBP1 SHFL SIDT1 SIGIRR SIGLEC7 SIPA1 SIRT2 SKAP1 SKAP2 SLA SLA2 SLAMF7 SLC10A7 SLC12A7 SLC14A1 SLC14A2 SLC15A4 SLC16A6 SLC1A4 SLC1A7 SLC20A1 SLC25A20 SLC25A42 SLC27A3 SLC2A1 SLC2A13 SLC30A4 SLC35D4 SLC39A7 SLC44A2 SLC4A4 SLC4A8 SLCO3A1 SLCO4C1 SLFN12L SLFN13 SLFN5 SLTM SMAD2 SMAD5 SMYD3 SNRK SNTB1 SNX14 SNX18 SORL1 SOS1 SOS2 SOX13 SP100 SP4 SPATA9 SPECC1 SPG11 SPIDR SPIRE2 SPON2 SPOPL SPPL2A SPTBN5 SPTLC2 SRBD1 SRGN SRPK2 SRRM2 SRSF11 SSBP3 SSBP4 SSH1 SSH2 SSH3 SSX2IP ST3GAL2 ST3GAL4 ST6GAL1 ST8SIA4 ST8SIA6 STARD3NL STARD4 STARD7 STAT4 STAU2 STIM1 STIM2 STK10 STK26 STK38 STK39 STRN STX7 STX8 SUCLG2 SUGP2 SULT1B1 SUMF1 SUN2 SUPT4H1 SUSD1 SUSD6 SYCP3 SYK SYNE1 SYNE2 SYNGR1 SYTL1 SYTL2 SYTL3 TADA3 TAF1 TAF7 TAGAP TANC2 TANGO2 TAOK3 TAP1 TASP1 TBC1D19 TBC1D22A TBC1D30 TBC1D31 TBC1D5 TBKBP1 TBL1X TBX21 TBXAS1 TCF12 TCF25 TCTA TDRD15 TENM1 TENT2 TENT4B TENT5A TERF1 TES TET2 TET3 TFDP2 TFEB TG TGFB1 TGFBR1 TGFBR3 THEMIS2 TKTL1 TLE1 TLE4 TM6SF1 TMC8 TMCC3 TMED1 TMEM117 TMEM127 TMEM131L TMEM135 TMEM163 TMEM181 TMEM182 TMEM229B TMEM71 TMIGD2 TNFRSF14 TNFRSF18 TNFRSF1A TNFRSF1B TNIK TNRC18 TNRC6B TNRC6C TOGARAM2 TOP2B TOX TPST2 TRANK1 TRAPPC10 TRAPPC2 TRAPPC9 TRERF1 TRIM11 TRIM22 TRIM33 TRIM5 TRIM56 TRIO TRPC3 TSC22D1 TSEN54 TSHZ3 TSPAN14 TSPAN2 TSPAN32 TSPOAP1 TTC13 TTC16 TTC22 TTC38 TTLL3 TUT7 TXK TXNDC16 TYROBP TYW1B UBE2E3 UBR2 UCHL5 UEVLD UHMK1 ULK2 USB1 USF3 USO1 USP15 USP24 USP28 USP47 UST UTRN UVRAG UVSSA VANGL1 VASP VAV3 VCL VIPR2 VIRMA VNN2 VPS13B VPS13C VPS26A VPS29 VPS37B VRK2 WDPCP WDR35 WDR37 WDR41 WDR7 WDR70 WDSUB1 WDTC1 WHAMM WIPI1 WWOX XAF1 XPNPEP1 XYLT1 YAF2 YARS1 YES1 YPEL1 ZAP70 ZBP1 ZBTB16 ZBTB37 ZBTB4 ZBTB44 ZBTB7A ZCCHC17 ZDHHC14 ZDHHC20 ZEB2 ZFAND3 ZFPM1 ZHX2 ZMAT4 ZMYND11 ZMYND8 ZNF22 ZNF260 ZNF276 ZNF365 ZNF439 ZNF44 ZNF487 ZNF502 ZNF516 ZNF571 ZNF595 ZNF600 ZNF611 ZNF678 ZNF710 ZNF718 ZNF786 ZNF827 ZNF83 ZNF844 ZNRF2
Column: media-19.xlsx-up_2-feature

Genes (656): A2M AAK1 ABCB1 ABCD2 ABHD3 ABR ACAP1 ADA ADA2 ADAM22 ADAMTS17 ADAMTS6 ADAT1 AKIRIN2 AKNA AKT3 ANKRD11 ANKRD44 ANXA1 AOAH APBA2 APBB1IP APMAP APOBEC3G ARAP2 ARHGAP15 ARHGAP25 ARHGAP26 ARHGAP35 ARID1B ARID4B ARID5B ARIH1 ARL15 ARRDC3 ASAP1 ATF7IP ATG16L1 ATM ATOSA ATP11B ATP8A1 ATRX ATXN1 AUH AUTS2 AZI2 B4GALT1 B4GALT5 BABAM2 BBX BCAS2 BCL11B BCLAF1 BICDL1 BIRC6 BLK BORCS5 BRWD1 BTBD9 CACYBP CADM1 CAMK4 CAMKMT CAND1 CAPZA1 CASD1 CASK CATSPERB CBLB CCDC88C CCDC91 CCL5 CCND3 CCNH CCNL1 CCNY CCSER2 CCT4 CD2 CD200R1 CD3G CD44 CD47 CD53 CD69 CD8A CD8B CD96 CDC14A CDC42SE2 CDK17 CDYL2 CELF2 CEMIP2 CEP85L CGGBP1 CHORDC1 CHPT1 CHST11 CLASP1 CLDND1 CLEC2B CLEC2D CLIP4 CLK1 CMC1 CMIP CNOT4 CNOT6L COLGALT2 CRIM1 CRTAM CRYBG1 CRYBG2 CUL5 CXCR4 CYRIB CYTH3 CYTIP DAPK2 DDHD1 DDX17 DEDD2 DENND1B DENND4A DGKD DGKH DHX36 DHX9 DLG1 DNAI3 DNAJA1 DNAJA4 DNAJB1 DNAJB6 DNAJC1 DOCK2 DOCK8 DOP1A DPY19L1 DPY19L2 DPYD DTHD1 DUSP2 DYM DYRK1A DZIP3 E2F3 EIF4E EIF4E3 ELF1 ELL ELOVL5 EMB EML4 EOMES EPB41 EPS15 ERAP2 ERN1 ETNK1 ETS1 EXOC2 EZH1 EZR FAM13B FASLG FBXO32 FBXO33 FBXW7 FCHSD2 FNBP1 FOXN3 FOXP1 FRMPD3 FTO FUBP1 FYB1 FYCO1 FYN G3BP2 GAB3 GABARAPL1 GALNT11 GATAD2B GBP3 GFPT1 GGA2 GLCCI1 GLS GMDS GML GNA13 GNAO1 GNAS GNG2 GPBP1 GPD1L GPR155 GPR171 GPR174 GPRIN3 GRAP2 GSPT1 GZMA GZMK H2AC6 H2BC21 H2BC26 HAGHL HELB HERC1 HERC4 HERPUD2 HHAT HIP1 HIVEP2 HLA-F HNRNPA2B1 HNRNPA3 HNRNPLL HSD17B7 HSP90AA1 HSP90AB1 HSPA1A HSPA1B HSPA8 HSPD1 HSPE1-MOB4 HSPH1 ID2 IFNG IFNGR1 IKZF1 IKZF2 IKZF3 IL12RB2 IL15 IL18R1 IL18RAP INPP4A INPP4B INPP5D INSYN2B IPCEF1 IQGAP2 IRAG2 ITCH ITGA1 ITGA4 ITGAE ITGAL ITSN2 JAK1 JAKMIP1 JAKMIP2 JAML JMJD1C KANSL1 KAT6A KDM2B KDM4C KDM6A KIAA1671 KIF13B KIF21A KIF2A KIZ KLF12 KLF6 KLHL24 KLRC1 KLRC2 KLRC4-KLRK1 KLRD1 KLRG1 KMT2A KMT2C KMT2E KPNA5 KYAT3 L3MBTL3 LAG3 LCORL LCP1 LEPROTL1 LGR6 LITAF LPIN1 LPIN2 LRBA LRCH3 LRRC14 LSM14A LTK LY9 LYAR LYST MAML2 MAP2K6 MAP3K5 MAP4K5 MAPK1 MAPRE2 MBD5 MBNL1 MBNL2 MBOAT1 MCOLN2 MCTP2 MDFIC METTL15 MGAT4A MIA3 MLLT3 MMP25 MNAT1 MPHOSPH9 MPP7 MPZL3 MRPL1 MSI2 MSN MTFR1 MTR MVB12B MXD4 MYBL1 MYLIP NAA16 NAA50 NAP1L4 NBAS NBPF19 NCK2 NCOA1 NCOA2 NCOR1 NECTIN3 NEK7 NELFCD NEO1 NFATC2 NIBAN1 NIN NIPBL NLRP1 NOP58 NR3C1 NR3C2 NSF NUDT19 NUGGC ODF2L OFD1 OGA OGT OPRM1 OTULIN OXNAD1 PAFAH1B1 PAIP1 PAM PAN3 PARD6G PARP8 PARVG PCED1B PCGF5 PCNX1 PCNX2 PDCD4 PDE3B PDE4B PDE7A PDGFD PDK3 PDZD8 PHACTR2 PHC3 PIAS1 PICALM PIGF PIK3AP1 PIK3CG PIK3R1 PIP4K2A PITPNC1 PLCB1 PLCL2 PLCXD2 PLEKHA5 PLEKHG1 PLXDC1 PLXNC1 PPM1B PPM1K PPP1R12A PPP1R13B PPP1R15A PPP1R16B PPP1R2 PPP2R2A PPP2R2B PPP2R5A PPP2R5C PPP3CA PPP3CC PPP6R3 PRDM2 PREX1 PRIM2 PRKACB PRKCB PRKCE PRKCH PRKCI PRKCQ PSME4 PSTPIP1 PTGDR PTGES3 PTK2B PTP4A2 PTPN22 PTPN4 PTPRC PTPRJ PUM1 PYHIN1 PZP QTMAN RAB11A RAB12 RAB18 RAB27A RAB3GAP2 RAB8B RAB9A RABGAP1L RALGAPA1 RAP1A RAP1B RAP1GDS1 RAPGEF1 RAPGEF2 RASA1 RASA2 RASGRF2 RASGRP1 RBL2 RELL1 RESF1 REV3L RFTN1 RFX3 RFX7 RICTOR RIN3 RNF115 RNF145 RNF149 RNF19A RNF216 RORA RPS6KA3 RRAS2 RSRC1 RTCA RUNX2 RUNX3 SACM1L SAMD3 SAMSN1 SARAF SCML4 SCRG1 SDHA SEC24B SEMA4D SENP6 SENP7 SEPTIN6 SEPTIN7 SESN1 SETD2 SFI1 SFMBT2 SGCD SGMS1 SGPL1 SIDT1 SIK3 SIPA1L1 SIRAL2 SKAP1 SLA2 SLAIN1 SLAMF6 SLAMF7 SLBP SLC16A7 SLC25A26 SLC2A13 SLC2A3 SLC38A1 SLC4A10 SLC4A4 SLC7A5 SLF1 SLFN12L SMARCA2 SMCHD1 SMYD3 SNRK SNTB1 SNX13 SOS1 SPOPL SPPL3 SRGN SRSF7 SSH2 ST3GAL1 ST6GAL1 STAMBPL1 STARD9 STAT4 STIM1 STIM2 STIP1 STK10 STK17A STK17B STK39 STK4 STOM STRBP STT3B STYK1 SUCLG2 SUPT3H SYAP1 SYNM SYNRG SYTL2 SYTL3 TAF15 TAF3 TAFA1 TAGAP TANK TBC1D1 TBC1D22A TBC1D2B TBC1D32 TBC1D5 TBCD TBL1X TBL1XR1 TC2N TCF12 TCP1 TENT4B TENT5C TERF1 TERF2IP TG TGFBR2 THEMIS TIGIT TMEM181 TMPRSS3 TNFAIP3 TNFAIP8 TNIP3 TNKS TNKS2 TNRC6B TNRC6C TOP1 TOP2B TOX TPRG1 TRA2A TRA2B TRAPPC9 TRAT1 TRERF1 TRIM22 TRIM26 TRPC4AP TRPV2 TSC22D1 TSHZ1 TSPAN5 TSPYL2 TTC13 TTC3 TTC39B TTC39C TUT4 UBAC2 UBN2 UBR2 USP15 USP24 USP25 USP28 USP3 USP34 USP36 USP42 USP9X UST UTRN VAV3 VPS13C VPS26B VPS37B VWA8 WAC WASHC2A WDR48 WHRN WIPF1 WNK1 XPC XPNPEP1 XPO4 XPO6 YPEL1 YTHDC1 YWHAB ZBTB20 ZC3HAV1 ZC4H2 ZCCHC2 ZCCHC7 ZDHHC20 ZEB1 ZFAND3 ZFAND6 ZFYVE28 ZHX2 ZMYM2 ZNF331 ZNF407 ZNF644 ZNF683 ZNF80 ZNF831 ZNG1E ZNRF2 ZZEF1
Column: media-19.xlsx-up_3-feature

Genes (50): ANKRD55 ANO9 ASPM CCDC88B CCHCR1 CD4 COG4 DEF6 DGKA DHFR EML3 FANCD2 FUT8 GALM GPRIN3 HBA2 HBB HNRNPLL INO80D LAG3 LDLRAD4 MAF MKI67 MT-ATP6 MT-ATP8 MT-CO1 MT-CO2 MT-CO3 MT-CYB MT-ND1 MT-ND2 MT-ND3 MT-ND4 MT-ND4L MT-ND5 MT-ND6 PCNX2 PGGHG POLQ RASGEF1B RESF1 SEPTIN1 SIRAL2 SIRPG SLAMF1 SLC26A3 TBC1D10C THEMIS TNFRSF25 TSHZ2
Column: media-19.xlsx-up_4-feature

Paper: PMC7924267 (part 3 of 11)
